Paper: PMC8062009
Gene lists read by software from the paper's tables and supplementary files (Rummagene). Names were converted to human gene symbols, whatever the organism studied; row order is not kept.

Column: pone.0247743.s001.xlsx-delta_GDP-Unnamed_0; pone.0247743.s001.xlsx-basal-Unnamed_0; pone.0247743.s001.xlsx-rawGi1sq13-Unnamed_0; pone.0247743.s001.xlsx-raw_G15-Unnamed_0; pone.0247743.s001.xlsx-raw_arrestin-Unnamed_0; and 1 more
Caption: the 48 receptors and 48 of the 240 pairings in our sample (Fig 3; **S1 File**)  Supplemental data file.(XLSX)  Click here for additional data file
Genes (48): GPR87, GPR68, GPR4, GPR25, GPR52, GPR174, GPR152, GPR148, MRGPRE, MRGPRF, GPR22, GPR78, GPR149, GPR173, MRGPRD, GPR75, GPR162, GPR27, GPR135, GPR32, GPR61, GPR151, GPR146, MRGPRG, ACKR5, GPR160, GPR20, GPR34, GPR171, GPR26, GPR132, GPR82, GPR19, GPR37L1, GPR62, GPR65, GPR21, GPR88, GPR18, GPR157, GPR139, GPR85, GPR31, GPR150, GPR45, GPR153, GPR63, GPR142
